Paper: PMC7029580 (part 2 of 2)
Gene lists read by software from the paper's tables and supplementary files (Rummagene). Names were converted to human gene symbols, whatever the organism studied; row order is not kept.

Column: 40478_2020_Article_880.nxml--Cluster_1
Caption: K = 6 was chosen as silhouette values were all above 0.5 (except cluster **2**)  Astrocyte sub-cluster markersID2S100BFOSDBIHES1JUNBFABP7H3F3BID3PTGDSMT1HIFITM3
Genes (18): MT3, TKT, MT1G, CLU, FTL, TPD52L1, EGLN3, MT1M, GJB6, RGCC, MT2A, MT1F, MT1E, CPE, FAM171B, NUPR1, MT1X, EPHX1

Column: 40478_2020_Article_880.nxml--Cluster_2
Caption: K = 6 was chosen as silhouette values were all above 0.5 (except cluster **2**)  Astrocyte sub-cluster markersID2S100BFOSDBIHES1JUNBFABP7H3F3BID3PTGDSMT1HIFITM3
Genes (16): UBC, TMSB4X, ATP1B1, EEF1A1, CRYAB, CALM1, CCK, HSP90AB1, NRGN, VAMP2, MAP1A, GPM6B, HSP90AA1, HSPB1, HSPA1A, EIF1

Column: 40478_2020_Article_880.nxml--Cluster_3
Caption: K = 6 was chosen as silhouette values were all above 0.5 (except cluster **2**)  Astrocyte sub-cluster markersID2S100BFOSDBIHES1JUNBFABP7H3F3BID3PTGDSMT1HIFITM3
Genes (24): SNRNP70, COL5A3, NCAN, SFXN5, MFGE8, MACF1, DST, SLC1A2, NDRG2, FGFR3, DRC11, MTSS2, NPIPB3, LUC7L3, NPIPB5, ADGRV1, LCNL1, SRRM2, PLXNB1, CIRBP, ASPNAT, PDGFRB, SON, NTM

Column: 40478_2020_Article_880.nxml--Cluster_4
Caption: K = 6 was chosen as silhouette values were all above 0.5 (except cluster **2**)  Astrocyte sub-cluster markersID2S100BFOSDBIHES1JUNBFABP7H3F3BID3PTGDSMT1HIFITM3
Genes (19): ACSL6, ACADVL, GABBR1, LSAMP, COL16A1, ATP1A2, SYNE1, CARMIL1, ADGRG1, LGI4, ATP1B2, NPIPB12, ANKDD1A, GOLGA8B, MICALL2, FNBP1, ACSS1, ADGRB1, CAPN2

Column: 40478_2020_Article_880.nxml--Cluster_5
Caption: K = 6 was chosen as silhouette values were all above 0.5 (except cluster **2**)  Astrocyte sub-cluster markersID2S100BFOSDBIHES1JUNBFABP7H3F3BID3PTGDSMT1HIFITM3
Genes (29): SLITRK2, TOB1, CKB, CXCL14, TUBB2A, MAP1B, CALM2, HES4, TTYH1, ITM2C, HNRNPL, RBM6, APOE, BEX1, PCSK1N, GAN, DDX17, PON2, PTN, WIF1, SNAP25, ACTB, TNIK, TMSB10, F3, SDC4, GLUL, SLC1A3, IGFBP7

Column: 40478_2020_Article_880.nxml--Cluster_6
Caption: K = 6 was chosen as silhouette values were all above 0.5 (except cluster **2**)  Astrocyte sub-cluster markersID2S100BFOSDBIHES1JUNBFABP7H3F3BID3PTGDSMT1HIFITM3
Genes (23): TSC22D1, ETNPPL, HSPA1B, CHI3L1, PCDH9, COL6A3, SORBS1, HIF3A, PLP1, SAT1, GFAP, ITGB8, PRRG3, BCL6, PRKCA, CEBPD, ANKRD36B, HILPDA, HNRNPH1, SP100, SLC14A1, RASD1, DTNA

Column: 40478_2020_Article_880.nxml--Unnamed_6
Caption: K = 6 was chosen as silhouette values were all above 0.5 (except cluster **2**)  Astrocyte sub-cluster markersID2S100BFOSDBIHES1JUNBFABP7H3F3BID3PTGDSMT1HIFITM3
Genes (12): DBI, S100B, H3-3B, IFITM3, FOS, PTGDS, ID2, MT1H, FABP7, ID3, JUNB, HES1

Column: 40478_2020_880_MOESM12_ESM.xlsx-B_Astrocytic_gene_modules-c1_3
Caption: and 26, as well as modules 9 and 20, shared many genes (Additional file **12**)  Additional file 12. Astrocytic gene co-expression modules, module information, module genes, GO term enrichment in modules
Genes (242): LMO4, CALM3, GPI, TMA7, RPS27A, SLC25A4, PPP3CA, HOPX, GNAS, RPL18A, RPSA, RPS15A, ISCU, LAMTOR5, EDF1, BEX1, UCHL1, CHCHD10, RPL19, RPL15, RABAC1, NDUFB10, PIN1, SUB1, BASP1, TAGLN3, MLF2, UBA52, TUBB, DDX24, SPTBN1, HINT1, ACTG1, RAN, RPL18, ATP5MC3, NLRP1, ATP5F1B, CAMK2B, BMPR1B, APLP1, YWHAB, SNRPD2, NDUFS5, RPS3, ARL6IP1, AAK1, POMP, B4GAT1, MTCH1, COX7A2, MZT2A, RPS3A, DYNLRB1, COX6B1, APP, ATP5F1A, NPM1, STMN1, SNCB, CCDC85B, SLC25A3, CELF2, RPL22, RPL35, KLC1, CPEB4, ANAPC16, ARPP19, R3HDM2, CCNI, NUCKS1, CHN1, FAU, MGST3, ACSL3, RPL13A, RPS14, NDUFB7, SNCA, RPL27, TERF2IP, GDI1, NDUFB1, SNAP25, CYC1, CCK, MZT2B, TBCA, IDS, SEC62, TSPYL1, UBA1, PCSK1N, NDRG4, CLSTN1, DSTN, VAMP2, NDFIP1, RPL8, RTN3, PLD3, RIN2, CAMTA1, MDH1, ACTB, ATP5IF1, YPEL3, MAP1B, MARCKS, SNRPN, SPCS2, KIF1A, NRGN, YWHAE, CALM1, RPL7A, TPI1, ATP6V1F, BTF3, MEF2C, EEF2, PEA15, ATP5MJ, ARGLU1, PEBP1, PGAM1, THY1, HNRNPH1, CDC42, COX5B, CHCHD2, NAP1L1, SERINC1, RPS18, NDUFC2, SELENOM, CFL1, EIF4A2, RPL26, LDHA, NFIA, RPL13, RPS8, DPYSL2, RPL14, FKBP8, TMEM59L, UQCRH, CSTB, SLC25A6, TMSB10, SAFB2, NEDD8, INSR, NDUFA1, COX5A, LGALS1, CBX6, RPL34, GOLIM4, FAIM2, SERPINI1, NEFL, NDUFB9, TMSB4X, RPS16, ELOB, TUBA1A, PRNP, RPL24, RAC1, FEZ1, PPIA, ATP5MK, SNCG, PARK7, SAP18, NDUFB8, CAMK2N1, ATP1B1, MRPL51, DDAH1, ETNK1, AP2M1, TNRC6B, OLFM1, COXFA4, ATP5MC2, EID1, ATP6V0B, RPL36AL, KIF5A, HNRNPA1, WTAP, COX4I1, RPL3, STMN2, RPL9, GPX4, MAP1A, PKM, RPL7, MAP2, NACA, GAP43, RPS26, TCF4, RHBDD2, RPL35A, RACK1, DRAP1, DNAJB6, PPP1CB, CNP, COX7B, GABARAPL2, RPL6, ATP5F1D, SLIRP, RTN4, DYNC1H1, SETD5, RPS2, SKP1, PADI2, YWHAH, COX6A1, BRK1, RPL29, RPL4, SYT1, ALDOA, KAT2A, PRXL2A, SET, RTN1, SLC25A37, VSNL1, RPS5, BEX3, NDUFB2

Column: 40478_2020_880_MOESM12_ESM.xlsx-B_Astrocytic_gene_modules-c1_4
Genes (270): SYNE1, AKAP9, NBPF14, AMER2, GLUL, RASSF4, LUC7L3, ACSL6, JTB, MARK3, GRIN2C, RPS7, TOB1, SFPQ, ATP1B2, SLITRK2, DST, CHD9, BAZ2B, PITPNC1, HP1BP3, SNRNP70, SRSF5, SUGT1, DDX18, SLC48A1, CD47, SYT11, S100A6, IDH2, NPDC1, RPLP1, RPS19, NBPF12, FMN2, SDC4, CD59, SRGAP1, RPL36, PHPT1, COL16A1, NDRG2, SAT2, GSTM2, EFR3B, GRINA, ADD3, ECHDC2, LCNL1, SNX3, COL5A3, TMEM205, RGCC, WIF1, FAM133B, GUK1, PLXNB1, TRA2A, KIF1B, GRIA2, METRN, ITGA7, APOOL, MTSS2, IFITM3, NTRK3, ITGB8, RSRP1, DCXR, FXYD1, RBM25, WSB1, GPR37L1, ATF6B, OAT, CAMK2G, PFKP, CARMIL1, FBXO2, PRDX6, PTMA, CXCL14, SNX27, SLC1A2, GPM6B, FTL, PABPN1, HSP90AA1, APC, SLC7A11, MSI2, OGA, LMO3, ZFYVE21, CDC37, RPLP0, NSMF, PLEC, SELENBP1, ARHGEF4, OGT, VSIR, SLC4A4, KCNJ10, F3, HES4, RBM28, CYCS, FUT9, NTM, SRSF7, ACSS1, RPS29, RHOBTB3, ROBO3, SLC25A18, BAALC, RPS28, GFAP, SYMPK, NCAM1, EIF1, INTU, GLUD1, TTYH1, PMP22, PREX2, LGI4, NRBP2, DPP7, CTSF, GABRA2, CAPZA1, SOD1, B4GALNT4, ACADVL, BCAN, OAZ1, RBMX, U2SURP, AIFM3, HSPB1, DDR1, HIP1R, NPIPB13, RYR3, DYNLL1, RASA4, CAPN2, HSPA8, LRP4, CIRBP, NFKBIA, HNRNPU, POLR2J3, ENHO, PAQR8, DTNA, NOVA1, PTPRZ1, ADD1, ADGRG1, ACACB, PTMS, BBLN, SLC1A3, TNRC6A, NMT1, ASPNAT, AUP1, RMND5A, RAPGEF3, SRSF11, ADGRV1, GRAMD2B, CRYAB, DRC11, PDGFRB, GABBR1, CCNL2, FMNL2, SLC39A12, RPS15, RPS13, ZNF518A, SPAG9, RPL41, COPS6, CBS, HNRNPA2B1, SRRM2, RPS21, DNAJA1, LSAMP, MICALL2, OCIAD1, RGL2, EEF1A1, CKB, NPIPB3, NBPF15, TUFM, PSD2, ETNPPL, PPM1K, HES1, RPL28, NEBL, OAF, TCF25, QTRT1, MACF1, MFGE8, KMT2C, NDUFC1, FNBP1, SFXN5, MAP4K4, MLC1, EIF2S3, SBNO1, COX8A, NCAN, SELENOW, CADM1, RNPC3, ATP1A2, CLK1, AHCYL1, FAM107A, TOM1L2, EWSR1, NRXN1, PLCG1, NFIB, RBM39, PSMC5, TSC22D1, MATR3, NPIPB12, ATP6V1H, RPL5, CTNNB1, ARHGEF12, PBXIP1, SON, MARCKSL1, TMEM59, FGFR3, SORL1, SLC44A2, UBC, NME3, B2M, NFE2L2, NPIPB5, NADK2, PTGDS, SUMO2, HSP90AB1, STX16, PAXX, PTN, TTC14, RPL27A, ANKRD12, NASP, SIRPA, LRP1, SAT1

Column: 40478_2020_880_MOESM12_ESM.xlsx-B_Astrocytic_gene_modules-c1_5
Genes (25): RPL37A, RPS4X, ATP5PD, RPL10A, RPS17, RPL11, ATP5MF, RPL23, PFDN5, RPS12, ATP5F1E, RPS25, RPL37, RPLP2, RPS6, RPS24, RPL38, ATP5ME, RPS11, RPL21, S100A13, RPL10, UBL5, RPS27, RPL39

Column: 40478_2020_880_MOESM12_ESM.xlsx-B_Astrocytic_gene_modules-c1_6
Genes (128): GTF2I, UGP2, OFD1, SMTN, PDE4DIP, TTC3, DDX17, HTRA1, ARHGEF26, CHPT1, LGI1, SRSF3, TUBB2B, NSD3, DAAM1, HNRNPDL, ALDH7A1, DOCK4, SORBS1, RBM6, PON2, FNIP1, LONP2, INTS6, GAN, EZR, BNIP3, PDE4D, LDHB, PCDH9, ANKRD36B, TSPAN7, WBP2, NHSL1, VEGFA, MYL6, LRRC8A, VDAC2, SLC14A1, COL6A3, MEIS2, CBFA2T2, SPTAN1, FADS3, PRKCA, RHOB, KIAA0930, FYN, PHACTR3, RPL32, PNISR, SF1, CALM2, DOCK7, SOX2, HILPDA, ARHGAP21, SOX9, HLA-A, GPRC5B, TUBB2A, AHI1, SRSF6, ABCA1, KTN1, GABRB1, PRRG3, KMT2E, AMZ2, ANKRD36, TAOK1, MAPK10, DDX5, POGZ, EGLN3, RGPD5, SLC25A5, GPM6A, LPIN1, BEX4, TNIK, RFX4, ERBB4, UQCR10, C2orf68, HAGHL, IFI27L2, COPE, RIC3, ZBTB20, ALDOC, RPL31, HIF3A, BBS2, LRRC37A2, MYO10, ANKRD10, BRD8, ENAH, RFTN2, PRDX2, CNN3, ID4, ANGPTL4, TMED4, CTSH, DOCK5, OTUD7B, ANK2, N4BP2L2, WNK1, CRIPT, RPL12, EMX2, MDM4, CTTN, PCM1, QKI, CEBPD, PRDX5, C6orf62, LIFR, NEO1, RBMS3, SP100, MORF4L1, COX6C, REX1BD

Column: 40478_2020_880_MOESM12_ESM.xlsx-B_Astrocytic_gene_modules-c1_7
Genes (49): MT1X, NDUFA3, PPDPF, SRP14, COX7C, NKTR, GNAO1, ID2, NDUFB4, RPL23A, ATP5PO, MPHOSPH8, ENO2, MT3, NUPR1, ATP5PF, FKBP2, MT1F, DHRS3, DBI, NDUFA12, HSPE1, MRPL41, UQCRQ, MT1M, HDDC2, MYBPC1, MT2A, TOMM7, COPS9, UQCRB, MRPS21, S100B, FABP7, IL17RB, MYO6, SERF2, RTL8C, HNRNPL, C1orf122, MT1G, MRAS, RPS9, RPS20, HES6, MICOS10, MT1E, KIF21A, S100A1

Column: 40478_2020_880_MOESM12_ESM.xlsx-B_Astrocytic_gene_modules-c1_8
Genes (10): CBX5, ID3, HSPA1B, ZFP36L1, H3-3B, SEC11C, AQP4, ASPH, GSN, HSPA1A

Column: 40478_2020_880_MOESM12_ESM.xlsx-B_Astrocytic_gene_modules-c1_9
Genes (78): TPD52L1, SRI, MARCHF6, FAM171B, STK17B, ST13, MGLL, PSAP, CADM2, TMBIM6, CST3, CSRP1, VIM, TMEM219, FLRT2, ITM2C, NICOL1, BSG, SLC22A17, GSTP1, CLU, EPHX1, H3-3A, SLC3A2, EIF5, NTRK2, SCRG1, SCG3, GJA1, PSMA7, MGST1, ATP5MG, CPE, ENO1, IGFBP7, AGT, SRP9, MXI1, CLDN10, SERPINE2, ATP6V0E1, CD63, DNAJC3, CNTFR, SARAF, TMT1A, CTSD, RC3H1, PPP1R1B, SNTA1, ALDH2, HMGB1, UBE4A, PSAT1, SPARCL1, TECR, RHEB, HACD3, GJB6, RAMP1, AXL, PGK1, DTX3, TMTC3, TKT, SELENOK, PLPP3, APOE, ITM2B, CD81, SCD5, PHGDH, HMGN3, TSC22D4, DCUN1D1, LAPTM4A, RORA, DKK3

Column: 40478_2020_880_MOESM12_ESM.xlsx-B_Astrocytic_gene_modules-c1_10
Genes (199): GOLIM4, CNP, SNRPN, RPL19, RPL7A, ATP1B1, RACK1, YWHAB, NLRP1, COX7A2, GNAS, ATP5IF1, RPS16, RPL18, ELOB, CCDC85B, NACA, ATP5MK, AAK1, SLC25A6, RPS14, RTN3, RTN4, RPL4, LDHA, PEA15, APP, THY1, SNCB, GDI1, ATP6V0B, HINT1, KIF5A, FAU, STMN2, MGST3, RPL3, SYT1, B4GAT1, NDUFB1, DSTN, MEF2C, TPI1, TUBA1A, VSNL1, COX4I1, VAMP2, CHCHD2, RPL18A, ALDOA, ATP5F1A, FAIM2, MTCH1, KIF1A, ACTG1, CHN1, MARCKS, ARGLU1, YWHAH, DPYSL2, BASP1, BRK1, ACSL3, SEC62, TBCA, COX6B1, RPL35, NRGN, CLSTN1, SPCS2, SPTBN1, OLFM1, RPS18, NDUFC2, SERINC1, HOPX, GPX4, EID1, SLC25A4, SERPINI1, CALM3, MAP2, MAP1A, TMEM59L, AP2M1, RABAC1, PEBP1, RPL14, CFL1, RHBDD2, RPS2, PCSK1N, FKBP8, EIF4A2, ANAPC16, PKM, CCK, NAP1L1, NFIA, SUB1, NDUFB10, MAP1B, PIN1, PRNP, ATP5MJ, APLP1, BEX3, DDX24, EDF1, MLF2, YWHAE, UCHL1, SNAP25, ATP5F1D, LGALS1, TSPYL1, DNAJB6, CAMK2B, NDUFB8, RPL35A, BEX1, SET, RTN1, SAP18, RPL15, RPS26, STMN1, SKP1, CAMK2N1, PPP1CB, HNRNPA1, CCNI, CHCHD10, TMSB10, NDFIP1, CDC42, ATP5MC3, RPS3, NPM1, DDAH1, ARPP19, TUBB, TERF2IP, CAMTA1, RPL7, MDH1, RPSA, UBA52, RPL36AL, RPL6, PPP3CA, NEFL, NDUFS5, RPS3A, PPIA, RAN, SNCA, DYNLRB1, RPL13, ETNK1, UQCRH, RPL27, ATP5F1B, GABARAPL2, SLC25A3, KAT2A, CALM1, SAFB2, PGAM1, NDRG4, COXFA4, TMSB4X, ATP6V1F, LAMTOR5, KLC1, ARL6IP1, LMO4, MZT2A, NUCKS1, NEDD8, SNCG, DYNC1H1, COX6A1, RPS27A, RPL9, RPL8, TAGLN3, GAP43, BTF3, IDS, ACTB, RPL13A, PLD3, MZT2B, R3HDM2, GPI, RPS5, PRXL2A, PARK7

Column: 40478_2020_880_MOESM12_ESM.xlsx-B_Astrocytic_gene_modules-c1_12
Genes (199): NTRK3, PAXX, RPLP1, SLC1A2, ITGB8, MAP4K4, RPS29, ACSL6, SAT1, ACADVL, SORL1, HES4, RASSF4, NRBP2, POLR2J3, F3, NCAN, PTMS, NRXN1, ADGRV1, PSD2, APC, LSAMP, AHCYL1, MFGE8, GFAP, NPIPB12, HSPA8, NDUFC1, PTPRZ1, S100A6, RSRP1, MACF1, SNRNP70, RPL27A, SDC4, ANKRD12, CD47, NBPF15, B4GALNT4, TOM1L2, FBXO2, PLEC, NADK2, ACACB, RPL28, SELENOW, CD59, RGCC, NBPF14, NEBL, RASA4, OGA, FXYD1, B2M, HSP90AA1, ZFYVE21, U2SURP, RPLP0, RBM28, GPM6B, MARCKSL1, ADD3, GRAMD2B, NBPF12, HES1, ZNF518A, SUGT1, UBC, CKB, NTM, EIF2S3, BCAN, CTNNB1, RPS19, NOVA1, RPL5, LRP1, MTSS2, EIF1, NCAM1, SLITRK2, FMNL2, NPIPB5, ECHDC2, CDC37, PSMC5, COL16A1, FUT9, ROBO3, LCNL1, GABBR1, DRC11, MSI2, SNX3, HSPB1, RPS28, RPS13, LRP4, PITPNC1, HNRNPA2B1, RPL41, PFKP, NPIPB3, CRYAB, DTNA, SLC4A4, SRRM2, TSC22D1, RNPC3, RBM25, SFXN5, RBMX, LMO3, SYNE1, NASP, GRIN2C, RPS21, DYNLL1, RAPGEF3, FAM133B, CIRBP, RYR3, ACSS1, EFR3B, IFITM3, CAMK2G, GRINA, EEF1A1, ATP1A2, AKAP9, SLC25A18, ARHGEF4, EWSR1, ATP1B2, SLC7A11, LGI4, SFPQ, SLC1A3, AIFM3, ITGA7, SON, LUC7L3, GABRA2, CYCS, RGL2, SNX27, DNAJA1, RPL36, SPAG9, PLXNB1, KMT2C, SRSF5, GLUL, STX16, GPR37L1, PREX2, CAPN2, MICALL2, RBM39, FTL, FNBP1, TNRC6A, KIF1B, COL5A3, ATP6V1H, ADGRG1, CBS, DPP7, SAT2, ARHGEF12, RPS15, INTU, VSIR, FGFR3, KCNJ10, ASPNAT, BAZ2B, HIP1R, DST, ATF6B, NSMF, DDR1, PABPN1, CARMIL1, MARK3, WIF1, PDGFRB, NDRG2, CADM1, PLCG1, MLC1, SYMPK, FAM107A, QTRT1, RHOBTB3, NFIB, PRDX6, SELENBP1

Column: 40478_2020_880_MOESM12_ESM.xlsx-B_Astrocytic_gene_modules-c1_13
Genes (10): OCIAD1, PTGDS, TCF25, GRIA2, SYT11, AUP1, TMEM205, AMER2, METRN, TTYH1

Column: 40478_2020_880_MOESM12_ESM.xlsx-B_Astrocytic_gene_modules-c1_16
Genes (96): PRRG3, DOCK7, N4BP2L2, PDE4D, RPL31, SRSF3, SF1, ERBB4, ARHGAP21, RBM6, ABCA1, NHSL1, ZBTB20, SRSF6, LRRC37A2, FYN, LRRC8A, SP100, EMX2, KTN1, MYO10, KIAA0930, LPIN1, HILPDA, CTTN, LGI1, NEO1, LIFR, RHOB, UGP2, REX1BD, PON2, BBS2, GTF2I, C2orf68, UQCR10, C6orf62, BRD8, RBMS3, TAOK1, PHACTR3, GPRC5B, FNIP1, PCM1, MYL6, ID4, PRDX5, CNN3, PNISR, CRIPT, QKI, POGZ, CTSH, GABRB1, RPL32, DDX5, ENAH, PRKCA, ANKRD36B, COL6A3, MDM4, TNIK, RIC3, HAGHL, PDE4DIP, GAN, KMT2E, NSD3, SOX2, CBFA2T2, MEIS2, ARHGEF26, DDX17, ANKRD36, CEBPD, TTC3, SPTAN1, INTS6, AHI1, WNK1, TMED4, DOCK5, RFX4, CHPT1, HNRNPDL, PCDH9, OFD1, ANK2, HIF3A, MAPK10, ALDH7A1, SORBS1, LONP2, FADS3, ANKRD10, DAAM1

Column: 40478_2020_880_MOESM12_ESM.xlsx-B_Astrocytic_gene_modules-c1_17
Genes (12): HLA-A, LDHB, SLC25A5, WBP2, PRDX2, MORF4L1, ALDOC, TSPAN7, RFTN2, TUBB2B, TUBB2A, VDAC2

Column: 40478_2020_880_MOESM12_ESM.xlsx-B_Astrocytic_gene_modules-c1_20
Genes (67): TSC22D4, RHEB, SCG3, CPE, UBE4A, IGFBP7, PGK1, SARAF, PPP1R1B, TKT, ATP5MG, EPHX1, H3-3A, TMBIM6, ITM2C, CD63, SLC22A17, SNTA1, DTX3, FLRT2, CSRP1, ST13, CLDN10, DNAJC3, FAM171B, BSG, ITM2B, AGT, TMEM219, ATP6V0E1, RAMP1, HMGB1, CNTFR, CADM2, SRI, SRP9, SPARCL1, PSAT1, CD81, NICOL1, MGLL, SELENOK, PHGDH, MGST1, SCRG1, TECR, TMTC3, ENO1, CTSD, CLU, SCD5, MXI1, ALDH2, HACD3, PLPP3, VIM, SERPINE2, DKK3, CST3, GSTP1, PSAP, APOE, EIF5, GJA1, HMGN3, LAPTM4A, NTRK2

Column: 40478_2020_880_MOESM12_ESM.xlsx-B_Astrocytic_gene_modules-c1_22
Genes (179): CKB, GLUL, LRP4, ASPNAT, PLXNB1, TNRC6A, CIRBP, DPP7, EEF1A1, DRC11, BAZ2B, SLC4A4, RPS15, SNRNP70, RYR3, NRBP2, RSRP1, POLR2J3, FAM133B, LMO3, MARK3, ACACB, PSD2, CADM1, ITGA7, OGA, FMNL2, RBM39, MTSS2, RBM25, COL16A1, TSC22D1, NBPF12, RGL2, VSIR, ZFYVE21, MLC1, PFKP, MACF1, RPL36, SELENBP1, HNRNPA2B1, HIP1R, B4GALNT4, KCNJ10, CDC37, NPIPB3, NBPF14, FTL, SFXN5, U2SURP, SRRM2, NADK2, CD59, SLC7A11, S100A6, SNX3, SPAG9, SLC1A3, ADGRV1, FGFR3, CBS, RPS19, PABPN1, HSPB1, IFITM3, SUGT1, STX16, PTPRZ1, ROBO3, ACSS1, SYNE1, CAMK2G, QTRT1, TOM1L2, EIF1, SLC25A18, DNAJA1, ARHGEF12, SON, DYNLL1, COL5A3, HSPA8, BCAN, NRXN1, ZNF518A, LRP1, NTRK3, ACADVL, LUC7L3, PITPNC1, HSP90AA1, INTU, NDUFC1, ACSL6, FBXO2, MFGE8, RPL28, RBM28, PSMC5, MSI2, CYCS, LGI4, SAT1, GPM6B, RNPC3, F3, KMT2C, DST, SRSF5, RBMX, GABBR1, PREX2, RPL5, GRINA, ECHDC2, KIF1B, RAPGEF3, CARMIL1, EFR3B, NCAM1, CD47, SNX27, HES1, ATP1A2, NTM, B2M, APC, NEBL, SYMPK, FAM107A, ATP6V1H, NOVA1, RPS21, SORL1, SELENOW, PDGFRB, PTMS, CAPN2, RPL41, RPLP1, AIFM3, RPS13, NASP, SAT2, GFAP, WIF1, RGCC, CRYAB, DTNA, PLCG1, UBC, RPL27A, SLC1A2, AHCYL1, HES4, SLITRK2, RPS28, ADGRG1, NCAN, NPIPB12, FXYD1, ATF6B, SDC4, FUT9, MICALL2, GABRA2, ADD3, EWSR1, NDRG2, RASSF4, AKAP9, LSAMP, DDR1, LCNL1, RPS29, GRIN2C, FNBP1, NPIPB5

Column: 40478_2020_880_MOESM12_ESM.xlsx-B_Astrocytic_gene_modules-c1_26
Genes (172): CAMK2G, AIFM3, EIF1, SYNE1, ADGRV1, EFR3B, ECHDC2, DRC11, RPS15, PLXNB1, NPIPB5, GPM6B, DYNLL1, GRINA, LUC7L3, LMO3, MACF1, RNPC3, S100A6, NBPF14, CDC37, MSI2, NRBP2, LRP4, CIRBP, FGFR3, CAPN2, POLR2J3, HES4, APC, CKB, GRIN2C, SLC7A11, ATF6B, RBMX, SORL1, PABPN1, SYMPK, RPL27A, SLC4A4, AHCYL1, NDUFC1, RAPGEF3, RASSF4, NPIPB3, PDGFRB, NPIPB12, ROBO3, FBXO2, CRYAB, MARK3, KMT2C, INTU, LGI4, MICALL2, DST, RSRP1, NTM, NCAM1, RBM25, HSPB1, SLC1A3, SLC25A18, U2SURP, NBPF12, NEBL, SELENBP1, NOVA1, RPLP1, SUGT1, PREX2, MFGE8, CADM1, ARHGEF12, SFXN5, HIP1R, RGCC, TOM1L2, SELENOW, CYCS, GLUL, MLC1, HSPA8, KCNJ10, LCNL1, FXYD1, SLC1A2, HES1, HSP90AA1, LSAMP, PTMS, EEF1A1, DNAJA1, RYR3, KIF1B, COL16A1, RBM39, ATP6V1H, AKAP9, RPL36, PFKP, SAT2, SRSF5, RBM28, MTSS2, PSMC5, GABBR1, STX16, VSIR, DDR1, RPS13, ZFYVE21, FNBP1, B2M, ACADVL, ACACB, IFITM3, SAT1, SON, CARMIL1, PTPRZ1, ACSL6, OGA, TSC22D1, RPS19, NASP, PLCG1, ADGRG1, NCAN, RGL2, RPL28, ASPNAT, F3, ATP1A2, LRP1, CBS, FMNL2, ACSS1, CD59, FTL, SPAG9, DPP7, QTRT1, HNRNPA2B1, DTNA, PSD2, NTRK3, RPL41, COL5A3, SRRM2, RPS21, ITGA7, RPS28, TNRC6A, EWSR1, SNX3, BCAN, ADD3, SNRNP70, UBC, SNX27, GABRA2, NDRG2, BAZ2B, FAM107A, GFAP, NRXN1, RPS29, FAM133B, B4GALNT4, RPL5, WIF1
